Paper: PMC12151026
Gene lists read by software from the paper's tables and supplementary files (Rummagene). Names were converted to human gene symbols, whatever the organism studied; row order is not kept.

Column: medi-104-e42583.nxml-Table_2-Gene
Genes (10): CDKN2A, CCNE1, CRABP2, NRN1, WASF1, SIX1, B4GALNT3, BATF, TSPAN7, PALM3
